Gene lists read by software from the paper's tables and supplementary files (Rummagene). Names were converted to human gene symbols, whatever the organism studied; row order is not kept.

Genes (9): CLIP1 DLG5 GATA3 GLI3 HIRA HOXD3 KMT2D LIFR TBC1D1
Column: 40246_2022_Article_385.nxml--Gene
Caption: tool of MRKH syndrome. These 11 variants involved nine genes: TBC1D1 (Fc-M-1 and Fc-M-3), KMT**2**  In silico analysis of sequence variants found by WES in MRKH patientsTBC1D1KMT2DLIFRHOXD3DLG5CLIP1GLI3HIRAGATA3

Paper: PMC8969342
